Paper: PMC4987524
Source: Rummagene, which extracts columns of genes from supplementary tables. Genes are given as human symbols even where the study used another organism, and not in the table's order.

Column: ncomms12365.nxml--Gene_symbol
Caption: endoplasmic reticulum stress-mediated apoptosis15, was the most upregulated of these mRNAs (Tables 3 and **4**)  The endoplasmic reticulum (ER) stress response-related molecules with significantly altered expressionDDIT3HERPUD1PPP1R15AHSPA5EDEM1XBP1HSP90B1NFKBIAATF-4
Genes (8): DDIT3, EDEM1, HERPUD1, HSP90B1, HSPA5, NFKBIA, PPP1R15A, XBP1
